Source: Rummagene, which extracts columns of genes from supplementary tables. Genes are given as human symbols even where the study used another organism, and not in the table's order.

Genes (185): ABAT, ABHD16A, ACADL, ACADSB, ACO2, ADRM1, ADSL, ALAD, ALDH18A1, ALDH1A1, ALDH5A1, ALDH7A1, ALDH9A1, ALG11, AMT, ANXA11, ANXA6, AP1AR, AP3M1, ARCN1, ARL6IP5, ARMCX3, ASS1, ATP1A1, ATP6V0D1, B4GALT4, BCKDHA, BZW1, CBS, CCNY, CEPT1, CHDH, CHGA, CKAP4, CLYBL, CMAS, CMPK2, COPE, COX4I1, CPE, CSNK1G3, CXADR, CYP39A1, DARS1, DBT, DDC, DDX39B, DDX3X, DDX5, DEPTOR, DGAT1, DLD, DNAJA1, DNAJC1, DNAJC3, DNPEP, DRG2, EIF2B3, EIF2S2, EIF3E, EIF3F, EIF3G, EIF3H, ELMOD2, EPRS1, ERP44, ETF1, EXTL2, FAH, FASN, FH, FTH1, GCNT1, GDI2, GLRX3, GNA14, GNAZ, GORASP2, GP2, GPRC5C, GPX3, GRAMD2B, GSR, H1-5, HARS1, HDHD3, HNRNPAB, HNRNPD, HNRNPF, HNRNPH1, HNRNPK, HSPA9, HSPD1, IDH1, IDH3B, IFRD1, INPP5A, KRT19, KRT84, KYAT1, KYAT3, LAP3, LDHD, LMAN2, LMF1, LRRC1, LYN, MAOB, MECR, MPP1, MT-ND5, NARS1, NCEH1, NDUFS2, NDUFV1, NHLRC3, PACSIN3, PAH, PCCB, PCK2, PDHX, PDZK1IP1, PEX11B, PGD, PI4K2A, PI4K2B, PKM, PNLIPRP2, POR, PRKAR1A, PRPF19, PSMA7, PSMC2, PSMD13, PTP4A1, RAB8A, RAP1A, RCC2, RTCB, SAMM50, SEC11A, SEC63, SELENBP1, SEPHS2, SERBP1, SGPL1, SHMT2, SIDT2, SLC25A15, SLC38A3, SLC44A3, SLC7A5, SMPD2, SOAT2, SPRY2, SRP9, SRSF5, ST13, STX6, SYT13, SYT5, SYT7, TAPT1, TCP1, TES, TKT, TM9SF3, TM9SF4, TMEM164, TMEM63A, TMPPE, TUBA4A, TXNRD1, TXNRD2, UAP1L1, UBA3, UGT1A6, UQCRC1, VAMP8, VAT1, WARS1, XK, ZDHHC12, ZDHHC13, ZDHHC17
Column: 41467_2026_78642_MOESM9_ESM.xlsx-Candidate_Evidence-Gene

Genes (1500): A2M, ABAT, ABCF2, ABHD14B, ABHD16A, ABHD17A, ABHD17B, ABHD6, ACAA2, ACAD8, ACADL, ACADM, ACADS, ACADSB, ACAT1, ACLY, ACO2, ACOT13, ACOT2, ACP1, ACSL1, ACTA2, ACTB, ACTR2, ACTR3, ADAM10, ADCYAP1R1, ADGRE5, ADH1A, ADK, ADPGK, ADRM1, ADSL, AGMO, AGPAT1, AGPAT3, AHCY, AHSA1, AHSG, AIG1, AIMP1, AIMP2, AK2, AK3, AKAP7, AKNA, AKR1A1, AKR1B1, AKR7A2, ALAD, ALB, ALDH18A1, ALDH1A1, ALDH1L1, ALDH1L2, ALDH2, ALDH3A2, ALDH4A1, ALDH5A1, ALDH6A1, ALDH7A1, ALDH9A1, ALDOA, ALG1, ALG11, ALG14, ALG2, ALG3, ALG5, ALG8, AMT, ANP32A, ANP32E, ANXA11, ANXA2, ANXA4, ANXA5, ANXA6, ANXA7, ANXA8, AP1AR, AP2M1, AP2S1, AP3M1, AP3S1, APEX1, APH1A, APIP, APMAP, APOA1, APOA4, APOH, APOM, APOO, APOOL, AQP12A, AQP8, ARCN1, ARF3, ARF4, ARF5, ARF6, ARG1, ARHGAP1, ARL1, ARL15, ARL3, ARL6IP5, ARL6IP6, ARL8B, ARMCX3, ARPC1B, ARPC2, ARPC3, ARPC4, ARPC5, ASNS, ASS1, ATG3, ATL3, ATP13A1, ATP1A1, ATP2A2, ATP5F1A, ATP5F1B, ATP5F1C, ATP5F1D, ATP5ME, ATP5MF, ATP5MJ, ATP5MK, ATP5PB, ATP5PD, ATP5PO, ATP6V0D1, ATP6V1C1, ATP6V1E1, ATP6V1G1, ATP6V1H, ATP9A, AUH, AUP1, B4GALT1, B4GALT4, B4GALT7, BACE2, BCAP31, BCAT2, BCKDHA, BDH1, BET1, BLVRB, BPHL, BPNT1, BRD9, BRI3, BTC, BZW1, C3, C4B, C5, CACFD1, CACYBP, CALHM4, CALR, CANX, CAP1, CAPNS1, CAPZA1, CAPZB, CARHSP1, CAV1, CAV2, CBR1, CBS, CCKAR, CCNY, CCT2, CCT6A, CCT8, CD151, CD38, CD44, CD63, CD74, CD81, CD82, CD9, CDC34, CDC42, CDC42SE1, CDC42SE2, CDIP1, CDIPT, CDKL5, CDS2, CEL, CELA1, CELA2A, CELA3B, CENPV, CEP162, CEPT1, CERS2, CERS6, CFL1, CHCHD3, CHCHD6, CHDH, CHGA, CISD1, CISD2, CKAP4, CKB, CKLF, CLDN10, CLDN12, CLDN3, CLDN4, CLDN6, CLDN7, CLDN8, CLDND1, CLIC1, CLIC4, CLPP, CLPS, CLTB, CLU, CLYBL, CMAS, CMPK1, CMPK2, CMTM4, CMTM7, CNBP, CNDP2, CNPY2, COL2A1, COMT, COPA, COPE, COPG1, COPS5, COPZ1, COQ4, COQ6, COQ9, CORO1A, COX4I1, COX5A, COX7A2, COXFA4, CP, CPA1, CPA2, CPB1, CPB2, CPE, CPNE5, CPOX, CROT, CRP, CRYZ, CS, CSAD, CSNK1G3, CSRP1, CSTB, CTBP2, CTDNEP1, CTDSP1, CTDSPL, CTH, CTIF, CTNND1, CTRB1, CTRC, CTRL, CTSB, CTSC, CTSD, CTSL, CUZD1, CXADR, CYB561D1, CYB5A, CYB5B, CYB5D2, CYB5R3, CYC1, CYCS, CYP39A1, CYRIB, CYSTM1, CZIB, DAD1, DAP, DARS1, DBI, DBT, DCAKD, DCXR, DDC, DDOST, DDRGK1, DDT, DDX39B, DDX3X, DDX5, DDX6, DECR1, DENND11, DENR, DEPTOR, DERL1, DERL2, DERL3, DGAT1, DHCR7, DHRS1, DHRS7, DIRAS2, DLD, DLST, DMBT1, DNAJA1, DNAJC1, DNAJC18, DNAJC25, DNAJC3, DNAJC5, DNPEP, DPM1, DPM3, DRG1, DRG2, DSP, DSTN, DTNA, DUSP14, EBAG9, EBP, ECHDC1, ECHDC2, ECHS1, ECI1, EEF1A1, EEF1B2, EEF1D, EEF1G, EEF2, EFCAB3, EI24, EIF2AK3, EIF2B3, EIF2B4, EIF2S1, EIF2S2, EIF3C, EIF3E, EIF3F, EIF3G, EIF3H, EIF3I, EIF3K, EIF4A1, EIF4A2, EIF4E, EIF5, EIF5A, EIF6, ELAVL1, ELMOD2, ELOC, ELOVL1, ELOVL5, EMC2, EMC3, EMC4, EMC8, ENTPD1, ENTPD3, EPG5, EPHX1, EPRS1, ERG28, ERGIC1, ERGIC2, ERGIC3, ERICH5, ERO1B, ERP27, ERP29, ERP44, ESD, ETF1, ETFA, ETFB, ETHE1, EXTL2, F2, F5, FAABTP, FABP5, FAH, FAHD1, FAHD2A, FAM151A, FAM219A, FAM219B, FAM234A, FASN, FAU, FBL, FBLN1, FBN1, FBXO11, FCGBP, FGB, FH, FHL1, FIGNL1, FITM2, FKBP11, FKBP2, FKBP4, FLOT1, FLOT2, FMO4, FN1, FNDC3A, FTH1, FTL, FXYD1, FXYD6, GALE, GALK1, GALK2, GAMT, GAPDH, GAPDHS, GATD3, GATM, GCAT, GCDH, GCG, GCNT1, GCSH, GDI2, GET3, GFUS, GGH, GGT1, GHITM, GJB1, GLO1, GLOD4, GLRX, GLRX3, GLUD1, GMDS, GMPPA, GMPPB, GNA11, GNA13, GNA14, GNAI1, GNAI2, GNAI3, GNAO1, GNAQ, GNAS, GNAZ, GNB1, GNB2, GNG12, GNMT, GNPDA1, GNPNAT1, GOLGA7, GOLT1B, GORASP2, GOSR2, GOT1, GOT2, GP2, GPD1, GPI, GPR108, GPR180, GPR39, GPRC5A, GPRC5C, GPX1, GPX3, GPX4, GRAMD2B, GRHPR, GRPEL1, GRPR, GSDMA, GSN, GSR, GSTA3, GSTK1, GSTM1, GSTM2, GSTM5, GSTO1, GSTP1, GSTT1, GSTT2, GSTZ1, GUCD1, H1-0, H1-3, H1-4, H1-5, H2AX, H2AZ1, H2BC14, H2BC21, H3C14, H4C1, HACD3, HADH, HADHB, HAGH, HARS1, HDHD2, HDHD3, HGFAC, HIBADH, HIBCH, HINT1, HINT2, HINT3, HM13, HMGB1, HMGCL, HMGCS2, HNRNPA0, HNRNPA1, HNRNPA2B1, HNRNPA3, HNRNPAB, HNRNPC, HNRNPD, HNRNPF, HNRNPH1, HNRNPK, HNRNPL, HNRNPU, HP, HRAS, HSD17B10, HSD17B11, HSD17B12, HSD17B13, HSD17B8, HSDL1, HSP90AA1, HSP90AB1, HSP90B1, HSPA1B, HSPA5, HSPA8, HSPA9, HSPB1, HSPD1, HSPE1, HYOU1, IAH1, IAPP, IDH1, IDH2, IDH3A, IDH3B, IDH3G, IER3IP1, IFITM2, IFITM3, IFRD1, ILDR1, IMPA1, INPP5A, ISOC1, ISYNA1, ITGA6, ITIH2, ITIH4, ITM2B, ITM2C, ITPA, IVD, JAGN1, JAK3, JPT2, JUP, KDELR1, KDELR3, KDF1, KDM8, KLK1, KRAS, KRT1, KRT10, KRT14, KRT16, KRT17, KRT18, KRT19, KRT2, KRT31, KRT33A, KRT33B, KRT34, KRT35, KRT36, KRT5, KRT6A, KRT72, KRT73, KRT75, KRT76, KRT78, KRT79, KRT8, KRT82, KRT83, KRT84, KRT85, KRTAP11-1, KRTAP13-1, KRTAP15-1, KRTAP19-3, KRTAP21-1, KRTAP3-2, KRTAP4-6, KRTAP4-9, KRTAP6-1, KRTAP7-1, KRTAP9-1, KRTCAP2, KRTCAP3, KXD1, KYAT1, KYAT3, LAMTOR1, LAP3, LAPTM4A, LASP1, LBR, LCLAT1, LDAH, LDHA, LDHB, LDHD, LDLRAP1, LEPROT, LEPROTL1, LGALS1, LGALS9, LHFPL2, LIN54, LIPT2, LITAF, LIX1L, LMAN1, LMAN2, LMF1, LPCAT3, LPGAT1, LRRC1, LRRC59, LSR, LUC7L2, LXN, LYN, LYPLA1, LYSET, M6PR, MACROD1, MACROH2A1, MAGT1, MAL2, MANF, MAOB, MAPK1, MARCHF5, MARVELD1, MASP1, MAT1A, MAT2A, MAT2B, MBLAC2, MCCC2, MCOLN1, MDH1, MDH2, MECR, MEMO1, METAP1, METTL26, MFAP2, MFSD1, MGST1, MGST3, MIMS2, MKNK1, MLEC, MNS1, MOCS3, MOSPD1, MPC1, MPC2, MPDU1, MPP1, MPST, MREG, MROH6, MRPL46, MRPS15, MSRA, MT-ATP6, MT-CO1, MT-CO2, MT-CO3, MT-ND1, MT-ND2, MT-ND3, MT-ND4, MT-ND5, MTAP, MTARC2, MTCH1, MTCH2, MTDH, MTHFD1, MTOR, MTPN, MUC1, MYADM, MYD88, MYDGF, MYH10, MYH9, MYL12B, MYL6, NACA, NAGA, NANS, NAPA, NARS1, NAT2, NAT8, NAXD, NAXE, NCAM1, NCEH1, NDFIP1, NDFIP2, NDRG1, NDUFA10, NDUFA12, NDUFA13, NDUFA2, NDUFA5, NDUFA6, NDUFA7, NDUFA8, NDUFA9, NDUFAB1, NDUFB10, NDUFB11, NDUFB3, NDUFB5, NDUFB6, NDUFB8, NDUFB9, NDUFS2, NDUFS3, NDUFS7, NDUFS8, NDUFV1, NDUFV2, NFS1, NHLRC3, NHP2, NIPSNAP1, NIPSNAP2, NIPSNAP3B, NIT2, NME3, NOAZFP, NOP56, NOP58, NPM1, NRAS, NRIP2, NUCB2, NUDT5, NUDT8, NUPR1, NUTF2, OAT, ODR4, OLA1, OPA3, ORMDL2, ORMDL3, OSTC, OTUB1, OXCT1, OXSM, P4HB, PA2G4, PABPC4, PACSIN3, PAFAH1B1, PAH, PARK7, PBRM1, PCBD1, PCBP1, PCBP2, PCCB, PCDHA11, PCK2, PCNA, PCSK2, PDCD10, PDHA1, PDHB, PDHX, PDIA2, PDIA3, PDIA6, PDLIM1, PDLIM5, PDZK1IP1, PEBP1, PECR, PELO, PEPD, PERP, PEX11B, PEX11G, PFN1, PGAM1, PGAP2, PGD, PGK1, PGLS, PGRMC1, PGRMC2, PHB1, PHB2, PHGDH, PI4K2A, PI4K2B, PIBF1, PIGQ, PIP4P1, PIP4P2, PITPNB, PKM, PLEC, PLG, PLP2, PLPP1, PLPP3, PLPP7, PLSCR1, PLSCR3, PMM2, PNLIP, PNLIPRP1, PNLIPRP2, PNP, POR, PPA1, PPARD, PPIA, PPIB, PPIF, PPP1CA, PPP1R1A, PPP2CB, PPP6C, PPT1, PRAF2, PRDX1, PRDX2, PRDX3, PRDX4, PRDX5, PRDX6, PREB, PRKAR1A, PROCR, PROM2, PRPF19, PRPS2, PRPSAP1, PRSS1, PRSS2, PRSS3, PSAT1, PSEN1, PSEN2, PSMA1, PSMA3, PSMA4, PSMA5, PSMA6, PSMA7, PSMB1, PSMB2, PSMB4, PSMB5, PSMB6, PSMB7, PSMB8, PSMC1, PSMC2, PSMC5, PSMD11, PSMD13, PSMD14, PSMD7, PSMD8, PSMD9, PSMG2, PSPH, PTBP1, PTBP3, PTGER3, PTGES3, PTGFRN, PTP4A1, PTPN1, PTPRN2, PTRH2, PTTG1IP, PURA, PURB, PVR, PYCR1, PYCR2, PYCR3, PZP, QDPR, RAB10, RAB11B, RAB14, RAB18, RAB1A, RAB1B, RAB21, RAB27A, RAB27B, RAB2A, RAB35, RAB37, RAB3A, RAB3D, RAB5A, RAB5B, RAB5C, RAB8A, RABAC1, RABL3, RAC1, RACK1, RAD51AP1, RALA, RALB, RAN, RANBP1, RAP1A, RAP1B, RAP2A, RAP2B, RAP2C, RBP4, RCC2, RCE1, RDH11, RDH14, REEP5, REEP6, RELL1, RER1, RGN, RGS18, RGS19, RHBDD2, RHOA, RHOB, RHOD, RHOQ, RHOU, RNF11, RNFT1, RNH1, ROCK2, RP2, RPL10A, RPL11, RPL12, RPL13, RPL14, RPL15, RPL17, RPL18, RPL18A, RPL19, RPL21, RPL22, RPL22L1, RPL23, RPL23A, RPL24, RPL26, RPL27, RPL27A, RPL28, RPL29, RPL3, RPL30, RPL31, RPL32, RPL34, RPL35, RPL35A, RPL36, RPL36A, RPL37, RPL37A, RPL38, RPL39, RPL4, RPL5, RPL6, RPL7, RPL7A, RPL8, RPLP0, RPLP2, RPN1, RPN2, RPS10, RPS11, RPS12, RPS13, RPS14, RPS15, RPS15A, RPS16, RPS17, RPS19, RPS2, RPS20, RPS21, RPS23, RPS24, RPS25, RPS26, RPS27, RPS27A, RPS27L, RPS28, RPS29, RPS3, RPS3A, RPS4X, RPS5, RPS6, RPS7, RPS8, RPS9, RPSA, RRAGB, RRAGD, RRAS, RRAS2, RRBP1, RTCB, RTN3, RTN4, RUSF1, RUVBL1, S100A11, S100A14, S100A3, S100A6, SAA1, SACM1L, SAMM50, SAR1A, SAR1B, SARS1, SCAMP1, SCAMP2, SCAMP3, SCAMP4, SCAMP5, SCARB2, SCG2, SCG3, SCGN, SCRN1, SDAD1, SDCCAG8, SDF2L1, SDHB, SDHC, SEC11A, SEC11C, SEC13, SEC22B, SEC61A1, SEC61B, SEC61G, SEC62, SEC63, SELENBP1, SELENOF, SELENOK, SELENOS, SELENOT, SEPHS2, SEPSECS, SEPTIN8, SERBP1, SERINC1, SERINC3, SERPINB9, SERPINC1, SERPINH1, SERPINI2, SET, SFN, SFT2D2, SFT2D3, SFXN1, SFXN2, SFXN3, SGMS2, SGPL1, SHMT2, SIDT2, SIRT2, SIRT5, SKP1, SLC10A5, SLC16A12, SLC1A4, SLC1A5, SLC25A1, SLC25A10, SLC25A11, SLC25A15, SLC25A16, SLC25A19, SLC25A20, SLC25A22, SLC25A3, SLC25A35, SLC25A4, SLC25A45, SLC25A5, SLC29A1, SLC2A2, SLC30A1, SLC30A5, SLC30A6, SLC30A7, SLC30A8, SLC31A2, SLC33A1, SLC35A3, SLC35B1, SLC35B2, SLC35C1, SLC35D4, SLC35E1, SLC35F6, SLC35G1, SLC35G2, SLC35H1, SLC38A10, SLC38A2, SLC38A3, SLC38A5, SLC39A1, SLC39A7, SLC3A2, SLC41A1, SLC44A1, SLC44A2, SLC44A3, SLC44A4, SLC5A6, SLC61A1, SLC66A2, SLC6A9, SLC7A1, SLC7A2, SLC7A3, SLC7A4, SLC7A5, SLC7A8, SLCO2A1, SMIM1, SMPD2, SMPD3, SNAP23, SNAP25, SND1, SNRPA, SNRPD3, SNRPE, SNRPN, SNU13, SOAT2, SOD1, SOD2, SORD, SPCS1, SPCS2, SPCS3, SPINK1, SPINT2, SPP2, SPPL2A, SPPL3, SPR, SPRED1, SPRR1A, SPRY2, SPRYD7, SQOR, SRD5A3, SRI, SRM, SRP14, SRP19, SRP72, SRP9, SRPRA, SRPRB, SRSF1, SRSF2, SRSF3, SRSF5, SRSF6, SRSF7, SRSF9, SSH3, SSR1, SSR3, SSR4, SST, SSTR2, ST13, STARD10, STARD3NL, STEAP4, STK16, STOM, STOML2, STT3A, STUM, STX12, STX5, STX6, STX7, STX8, SUB1, SUCLA2, SUCLG1, SUCLG2, SULT1A1, SUMO3, SURF4, SVIP, SYCN, SYNCRIP, SYNE2, SYNGR2, SYT13, SYT5, SYT7, TAGLN2, TALDO1, TAOK3, TAPT1, TARDBP, TBL2, TCP1, TECR, TES, TF, TGM1, TGM3, THBS1, THBS4, THNSL2, TIMM23, TIMM50, TKT, TLCD1, TLCD4, TM2D2, TM4SF1, TM4SF4, TM9SF1, TM9SF2, TM9SF3, TM9SF4, TMBIM6, TMCO1, TMED1, TMED10, TMED2, TMED3, TMED4, TMED6, TMED7, TMED9, TMEM109, TMEM11, TMEM115, TMEM120A, TMEM120B, TMEM134, TMEM14C, TMEM164, TMEM167A, TMEM176A, TMEM184A, TMEM184B, TMEM185B, TMEM205, TMEM214, TMEM219, TMEM222, TMEM231, TMEM238, TMEM263, TMEM33, TMEM35B, TMEM38B, TMEM50A, TMEM50B, TMEM63A, TMEM64, TMEM65, TMEM97, TMPPE, TMPRSS13, TMT1A, TMT1B, TMX1, TMX2, TMX4, TOLLIP, TOMM40, TOP2A, TPD52, TPI1, TPM3, TPT1, TRA2B, TRABD, TRAM1, TRAPPC3, TRARG1, TSG101, TSNAX, TSPAN13, TSPAN14, TSPAN15, TSPAN3, TSPAN31, TSPAN7, TSPAN8, TSPAN9, TST, TTR, TTYH1, TUBA1B, TUBA4A, TUBA8, TUBB, TUBB2A, TUBB4B, TUFM, TVP23B, TWF1, TXN, TXNDC12, TXNDC17, TXNL1, TXNRD1, TXNRD2, U2AF1, U2AF2, UAP1L1, UBA1, UBA3, UBA5, UBE2A, UBE2D1, UBE2D2, UBE2D3, UBE2E1, UBE2E2, UBE2F, UBE2G1, UBE2G2, UBE2H, UBE2I, UBE2J1, UBE2J2, UBE2K, UBE2L3, UBE2M, UBE2N, UBE2R2, UBE2Z, UBL3, UBTD2, UCHL3, UCHL5, UFC1, UFL1, UFM1, UFSP2, UGT1A6, UMPS, UQCC2, UQCR10, UQCRB, UQCRC1, UQCRC2, UQCRFS1, USE1, VAMP3, VAMP4, VAMP5, VAMP7, VAMP8, VAPA, VAPB, VAT1, VBP1, VCP, VDAC1, VDAC2, VDAC3, VIPR2, VKORC1, VKORC1L1, VMA21, VMP1, WARS1, XK, XXYLT1, YARS1, YIF1A, YIF1B, YIPF4, YIPF5, YIPF6, YWHAB, YWHAE, YWHAG, YWHAH, YWHAQ, YWHAZ, ZDHHC12, ZDHHC13, ZDHHC16, ZDHHC17, ZDHHC20, ZDHHC21, ZDHHC23, ZDHHC24, ZDHHC3, ZDHHC5, ZDHHC6, ZDHHC7, ZFAND2B, ZG16, ZMPSTE24, ZNF239
Column: 41467_2026_78642_MOESM9_ESM.xlsx-All_Proteins_Raw-Match_Key; 41467_2026_78642_MOESM9_ESM.xlsx-All_Proteins_Raw-Gene

Paper: PMC13748538
